Gene lists read by software from the paper's tables and supplementary files (Rummagene). Names were converted to human gene symbols, whatever the organism studied; row order is not kept.

Genes (6): CRP ESR1 IL10 IL17A IL4 IL6
Column: jir-17-553.nxml-Table_2-Variable

Paper: PMC10844011
